Source: Rummagene, which extracts columns of genes from supplementary tables. Genes are given as human symbols even where the study used another organism, and not in the table's order.

Genes (176): PGK1, COPS3, STMN1, PSMC2, DDX47, ACAT2, PFKM, DNM2, MTCH2, TUBA1C, PDS5A, PGM1, SLC2A1, POLDIP3, DSTN, ACLY, YBX3, ATP5PF, TPT1, CHCHD2, ATP5MG, PRPS1, SEC13, CBR1, CAP2, ATG3, FAM114A1, GAPVD1, MYG1, FARSB, FLII, PSMA1, RANBP1, TMPO, GSTM3, STK26, PAFAH1B3, COPS4, CCAR1, DDX6, MPST, PGD, SON, CAND1, KARS1, PRKAR1A, CPNE1, QARS1, SLC25A12, UBE2V2, SEC11A, PPP2CA, RPLP1, PAWR, UPF1, LGALS1, MARS1, CSTB, TRIR, DDT, UROD, NCLN, SEC23A, TSN, BAG1, TTC1, FAU, PPA1, RPS24, MCMBP, BZW2, PSMA4, ADSS2, IMPDH2, CTPS1, CSNK2A1, RPSA, SEPTIN11, APRT, ISOC1, PSMD9, PSMB4, FLNB, RDH11, DCTN1, ALDH7A1, RPS25, DYNLRB1, FLYWCH2, SERPINB1, GLOD4, RRM1, SLC16A1, SOAT1, UCHL5, AFAP1, SMARCC1, STRAP, TMED9, IL18, DYNLL1, FERMT2, TTLL12, RHOA, GDI2, NCEH1, MAP1B, DRG2, UBR4, ZC3H15, BAG3, ECE1, EZR, IPO4, ATXN10, BTF3L4, RUVBL1, SEC31A, PFDN5, TUBB4B, GAPDH, ANP32B, DPYSL2, GRHPR, TRIP13, PAPSS2, PPIL1, FAM120A, ARL3, MTHFD1L, CLIP1, GET3, P3H1, ACO2, SMC4, KCTD12, MYCBP, NPEPPS, RBM17, PSMB3, ALDOA, IKBIP, EIF3B, MYO1C, PRPSAP2, PSMB5, PTGES3, RACGAP1, FASN, CDK5, LMAN1, PRMT1, HPRT1, EIF3C, SFXN3, SEPTIN2, OLA1, NSFL1C, RPL15, EIF4B, CORO1B, MOGS, UBE2O, MAP4, DFFA, NME2, SARS2, NIPSNAP1, PDCD4, REXO2, PFKP, YARS1, SEPTIN7, GRWD1, NOP16, TUBB
Column: Table_2.xlsx-enriched_proteins-Gene_name
Caption: File 2 shows the proteins upregulated by RNASE2 silencing and downregulated by RNASE2 overexpression. **Supplementary File 3**  Identification and annotation of the top 20 pathways of proteins downregulated by RNASE2 silencing and upregulated by RNASE2 overexpression  Click here for additional data file

Genes (140): POLR1C, PITPNB, GOLGB1, FN1, SNRPF, AKR1B1, SMARCC2, COX5B, PRKAR2A, RPS7, SLC43A3, FKBP10, RAB2A, H2AZ2, UCHL3, SRP68, RPL14, GTF3C5, CTTN, SCP2, EIF2S2, PSMD13, DLD, ACTL6A, DIS3, SF3B4, PRPF31, GTF3C3, TIA1, SLC1A5, SF1, EXOSC3, PMPCA, GNL3, EPPK1, HSDL2, RAD50, CPT1A, DDAH1, VPS29, PKP2, SLTM, PRPF40A, LAMB1, RALA, UQCRB, ADGRE5, SNW1, PRMT5, S100A11, MAGED2, NUP155, YWHAG, PPP1CC, PRRC2C, UBE2I, HLA-A, MYO18A, CALU, MBD3, KRT18, NDUFS1, FIP1L1, EIF3I, ZC3H14, GNB2, CDC42, SNRPN, SYAP1, SRSF10, RPS3A, BTF3, CCDC86, LAMC1, HSPA2, OXCT1, BCCIP, FLOT1, CIRBP, UBA2, MESD, ASPH, CBX5, RIF1, PPIC, ILF2, RPL26L1, C12orf57, PSMB6, NUP93, ELAC2, TRIM29, WRNIP1, RUFY1, DYNC1LI1, NAA15, OGDH, NPLOC4, SNRPD2, POR, RAI14, TCERG1, ATP2B1, MISP, TXNDC17, NDUFA5, DSP, IDH3A, FKBP3, CYB5R3, SNX27, POLR2E, SRPK1, RPS27, PYCR1, PRPS2, RNF20, PDCD11, ZFP91, HADHB, RBM39, SACM1L, XPO5, FARSA, SNRPB2, CTSD, LSM1, EIF3J, DSG2, RPA3, ADI1, DKC1, PPHLN1, SEC24C, BCLAF1, TCEA1, CHMP5, BOP1, NUP107, CNPY2
Column: Table_1.xlsx-enriched_proteins-Gene_name
Caption: expressed proteins in the shRNASE2 and ovRNASE2 groups of U251 MG cells were identified. **Supplementary File 2**  Identification and annotation of the top 20 pathways of proteins upregulated by RNASE2 silencing and downregulated by RNASE2 overexpression  Click here for additional data file

Genes (22): TGFBI, PTPRN2, IGFBP4, TNFRSF11B, RNASE2, NMB, PTPRN, PLK2, PCOLCE, FLNC, HOXC6, P4HB, LY96, HOXB2, MSTN, ITPKA, RGS4, GPC5, ADARB1, MTHFD2, AEBP1, SDC1
Column: fonc-12-921083.nxml--Upregulation
Caption: symbols and gene IDs of the DEGs associated with overall survival are shown in **Table 1**  DEGs associated with overall survival in both the GSE4290 and GSE50161 datasetsGene symbolAEBP1HOXB2HOXC6NMBTNFRSF11BRNASE2MSTNP4HBIGFBP4TGFBIFLNCPCOLCESDC1LY96MTHFD2DownregulationPTPRNITPKAPLK2GPC5ADARB1PTPRN2RGS4

Paper: PMC9211777
